Paper: PMC7837329
Source: Rummagene, which extracts columns of genes from supplementary tables. Genes are given as human symbols even where the study used another organism, and not in the table's order.

Column: main.nxml--CHEMOKINE
Caption: to show a rapid link between a given chemokine and the studies evaluating it, **Table 1**  A summary of chemokines mainly involved in COVID-19 linked with respective studiesCXC FAMILYCXCL1CXCL3CXCL5CXCL6CXCL8CXCL9CXCL10CCL13CC FAMILYCCL1CCL2CCL3CCL4CCL5CCL7CCL8CCL15CCL10CCL19CCL20CCL21CCL22CCL27CCL28
Genes (22): CXCL5 CCL27 CCL19 CCL1 CXCL1 CCL5 CCL7 CCL13 CCL21 CXCL3 CCL2 CCL28 CCL8 CCL4 CCL20 CXCL10 CXCL6 CCL15 CCL3 CCL22 CXCL9 CXCL8
